Paper: PMC12090245
Source: Rummagene, which extracts columns of genes from supplementary tables. Genes are given as human symbols even where the study used another organism, and not in the table's order.

Column: mmc5.xlsx-immunopep_library_generation-ko_cond; mmc5.xlsx-immunopep_library_search-knockout_condition; mmc5.xlsx-proteomics-knockout_condition
Genes (11): B2M GANAB ERAP1 TAP2 SPPL3 TAPBP PDIA3 CANX CALR IRF2 TAP1
